Paper: PMC11437114 (part 1 of 2)
Source: Rummagene, which extracts columns of genes from supplementary tables. Genes are given as human symbols even where the study used another organism, and not in the table's order.

Column: 41598_2024_Article_72970.nxml-Table_1-Outcomes; 41598_2024_Article_72970.nxml-Table_2-Outcomes
Genes (8): A4GALT, ARHGAP1, GCKR, GNPTG, IDI2, LILRA5, MFAP4, NRG4

Column: 41598_2024_72970_MOESM4_ESM.xlsx-Sheet_1-Unnamed_12
Genes (1714): A1BG, A4GALT, AARS1, ABHD10, ABLIM3, ABO, ACAA1, ACADM, ACADVL, ACAN, ACAP2, ACAT1, ACAT2, ACBD6, ACE, ACOT13, ACP1, ACP3, ACP5, ACP6, ACTN1, ACVRL1, ACY1, ACYP2, ADA2, ADAM15, ADAM22, ADAM23, ADAMTS13, ADAMTS5, ADAMTSL1, ADAMTSL2, ADGRE2, ADGRF5, ADGRG1, ADH1A, ADH1B, ADH1C, ADH4, ADH5, ADH6, ADH7, ADIPOQ, ADK, ADM, ADPRS, ADSS1, AFM, AFP, AGER, AGFG1, AGRN, AGRP, AGT, AHCYL1, AHSG, AIDA, AIF1, AIF1L, AK1, AK2, AKR1A1, AKR1B1, AKR1C3, AKR1C4, AKR1D1, AKR7A2, AKR7A3, AKT1, ALAD, ALCAM, ALDH3A1, ALDH6A1, ALDOB, ALDOC, ALKBH3, ALPG, ALPP, AMBP, AMIGO2, AMPD2, AMY1A, AMY2A, AMY2B, ANG, ANGPT1, ANGPT2, ANGPT4, ANGPTL1, ANGPTL3, ANGPTL4, ANPEP, ANTXR1, ANTXR2, ANXA1, ANXA11, ANXA2, ANXA4, ANXA5, ANXA7, AOC1, AP1G2, AP2A2, APCDD1, APCS, APEX1, APLP1, APLP2, APMAP, APOA4, APOA5, APOB, APOBEC3G, APOC1, APOC3, APOF, APOH, APOL1, APOL3, APOM, APP, APRT, ARF4, ARFGAP2, ARFIP1, ARHGAP1, ARHGAP25, ARHGAP45, ARHGDIB, ARHGEF25, ARL3, ARRB1, ARSB, ARSK, ART3, ART4, AS3MT, ASAH2, ASF1A, ASGR1, ASIP, ASL, ASPH, ASPN, ASRGL1, ATF6B, ATOX1, ATP1B2, ATRN, ATXN3, AZGP1, B3GAT3, B3GLCT, B3GNT2, B3GNT8, B4GALT1, B4GALT2, B4GALT6, B4GALT7, BCAM, BCAN, BCAT2, BCHE, BDH2, BDNF, BIN1, BLVRA, BLVRB, BMP1, BMP10, BMP7, BMP8B, BMPER, BOC, BOLA1, BOLA3, BPGM, BPHL, BPI, BPIFA2, BPIFB1, BPNT1, BPNT2, BRD2, BRSK2, BST1, BTC, BTD, BTN3A1, BTN3A3, BTNL8, BTNL9, C11orf68, C1QC, C1QL1, C1QL4, C1QTNF3, C1QTNF5, C1QTNF9, C1R, C1RL, C1S, C2, C22orf15, C3, C4BPA, C5, C6, C7, C8G, C9, CA1, CA10, CA11, CA12, CA13, CA3, CA6, CAB39, CACNA2D3, CACYBP, CADM1, CADM2, CALB2, CALCB, CALCOCO2, CAMK2D, CAPG, CAPN2, CAPN3, CAPZA1, CARS1, CASP3, CAT, CBL, CBLN1, CBLN4, CBR1, CBR3, CCDC126, CCDC134, CCDC50, CCDC80, CCL11, CCL14, CCL15, CCL16, CCL17, CCL18, CCL19, CCL21, CCL22, CCL23, CCL25, CCL28, CCL3, CCL3L1, CCL5, CCL7, CCL8, CCM2, CCN4, CCN5, CCNH, CCT5, CD109, CD14, CD177, CD200, CD200R1, CD209, CD244, CD248, CD274, CD300A, CD300C, CD33, CD36, CD4, CD46, CD48, CD55, CD58, CD59, CD5L, CD68, CD72, CD8A, CD93, CDCP1, CDH17, CDH2, CDH5, CDHR5, CDNF, CDON, CEACAM8, CEL, CELA2A, CEMIP2, CERT1, CES1, CETN3, CFB, CFD, CFH, CFHR1, CFHR2, CFHR4, CFHR5, CFI, CHAD, CHGA, CHGB, CHI3L1, CHI3L2, CHIT1, CHKB, CHL1, CHMP2A, CHMP2B, CHRDL2, CHST1, CHST11, CHST12, CHST15, CHST4, CHST9, CILP2, CKMT1A, CLEC11A, CLEC12A, CLEC1B, CLEC3B, CLEC4G, CLIC1, CLIC4, CLIC5, CLINT1, CLMP, CLN5, CLPS, CLSTN1, CLSTN2, CMBL, CMPK1, CNDP1, CNN1, CNP, CNPY3, CNRIP1, CNTFR, CNTN1, CNTN2, CNTN4, CNTN5, CNTNAP2, COCH, COL10A1, COL11A2, COL15A1, COL18A1, COL28A1, COL2A1, COL3A1, COL6A1, COL6A2, COL6A3, COL9A1, COLEC10, COLEC11, COLEC12, COLGALT1, COMP, CP, CPA4, CPB1, CPB2, CPLX1, CPLX2, CPM, CPN2, CPNE1, CPOX, CPQ, CPXM1, CPZ, CR1, CR2, CRABP2, CRADD, CRAT, CREB3L4, CREG1, CRELD1, CRHBP, CRIM1, CRIPTO, CRISP2, CRISPLD2, CRK, CRKL, CRLF1, CROT, CRP, CRTAC1, CRTAM, CRYBB1, CRYZ, CSF1R, CSF2RB, CSF3, CSK, CSRP1, CST1, CST2, CST3, CST4, CST5, CST6, CST7, CTRB1, CTRB2, CTSA, CTSB, CTSC, CTSE, CTSF, CTSH, CTSO, CTSS, CTSV, CTSZ, CX3CL1, CXCL1, CXCL10, CXCL11, CXCL12, CXCL16, CXCL6, CXCL9, CYB5A, CYB5D2, CYB5R2, CYRIB, DAPK2, DAPP1, DARS1, DARS2, DBI, DCLK1, DCN, DCXR, DDAH1, DDC, DDOST, DDT, DDX19A, DDX19B, DDX6, DECR1, DECR2, DEF6, DEFB1, DEFB104A, DKK1, DKK2, DKK3, DKKL1, DLD, DLK1, DLK2, DLL1, DLL4, DMKN, DNAJA4, DNAJB1, DNAJB11, DNAJB12, DNAJB4, DNAJB9, DNAJC10, DNAJC17, DNAJC30, DNER, DNPH1, DOK2, DPEP1, DPEP2, DPP4, DPP7, DPT, DPY30, DSC2, DSC3, DSCAM, DSCAML1, DSG2, DTD1, DTD2, DTYMK, DUSP16, DUSP28, DUT, DVL2, DYNLL2, EBI3, ECH1, ECHS1, ECI1, ECI2, ECM1, EDAR, EDDM3A, EDIL3, EFEMP1, EFHD1, EFNA3, EFNA4, EFNA5, EFNB2, EGF, EGFLAM, EGFR, EIF1AD, EIF2B1, EIF4A2, EIF4G2, EIF5A, ELANE, EMILIN3, ENDOU, ENG, ENGASE, ENO1, ENO2, ENO3, ENPEP, ENPP2, ENPP5, ENPP7, ENTPD1, ENTPD5, ENTPD6, EPB41, EPHA1, EPHA10, EPHA2, EPHA4, EPHA5, EPHB1, EPHB2, EPHB4, EPHB6, EPO, EQTN, ERAP1, ERAP2, ERBB3, ERLEC1, ERN1, ERO1A, ERO1B, ESAM, ESD, ESM1, EVL, F10, F11, F13B, F2, F5, F7, FABP1, FABP2, FABP4, FABP9, FAH, FAHD1, FAIM, FAM107A, FAM151A, FAM171B, FAM177A1, FAM20A, FAM20B, FAM234B, FAM3B, FAM3D, FAP, FAS, FASN, FBLN1, FBLN5, FBP1, FCER2, FCGR2A, FCGR2B, FCGR3A, FCGR3B, FCMR, FCN1, FCN2, FCN3, FCRL1, FCRL3, FCRL4, FCRL6, FCRLB, FER, FERMT3, FETUB, FGF2, FGF23, FGF6, FGF7, FGFBP1, FGFBP3, FGFR1, FGFR3, FGG, FGL1, FGL2, FH, FHIT, FIS1, FJX1, FKBP14, FKBP1B, FKBP2, FKBP4, FKBP7, FLII, FLRT2, FLRT3, FLT4, FMOD, FN1, FOLH1, FOLR2, FOLR3, FREM2, FRZB, FSTL1, FSTL3, FSTL4, FUT3, FUT5, FUT8, FYN, G3BP1, G3BP2, GAA, GABARAPL2, GAL3ST1, GALK1, GALNT13, GALNT16, GALNT3, GALP, GAS1, GAS6, GBP1, GBP2, GC, GCA, GCDH, GCKR, GCLM, GDF15, GDF7, GDI2, GFRA1, GFRA2, GFRAL, GGA1, GGA3, GGH, GHR, GKN2, GLCE, GLIPR1, GLIPR2, GLO1, GLRX, GLRX2, GLRX3, GLTPD2, GLUL, GM2A, GMDS, GMFG, GMPR, GMPR2, GMPS, GNGT2, GNLY, GNMT, GNPNAT1, GNPTG, GNRH2, GNS, GOLM1, GP1BA, GP5, GP6, GPC1, GPC5, GPC6, GPD1, GPNMB, GPT, GPX1, GPX7, GRAMD1C, GRB2, GREM1, GREM2, GRHPR, GRN, GSN, GSR, GSS, GSTA1, GSTM1, GSTM3, GSTM4, GSTO1, GSTP1, GSTT2B, GSTZ1, GUCA2B, GUK1, GUSB, GXYLT1, GZMA, GZMB, GZMK, GZMM, H6PD, HADH, HAGH, HAPLN1, HAPLN4, HARS1, HAVCR1, HAVCR2, HBEGF, HBZ, HDAC2, HDGF, HDGFL3, HDHD2, HEBP1, HEXB, HEXIM1, HEXIM2, HGD, HGF, HGFAC, HHIP, HIBCH, HINT1, HK2, HK3, HLA-DQA2, HMBS, HNRNPAB, HOMER2, HP, HPCAL1, HPGDS, HRG, HS3ST3A1, HS3ST3B1, HS6ST1, HS6ST3, HSD17B14, HSP90B1, HSPA13, HSPA1A, HSPB1, HSPB6, HSPG2, HSPH1, HTATIP2, HTN3, HTRA1, HYAL1, IBSP, ICAM1, ICAM4, ICAM5, ICOSLG, IDH1, IDI1, IDI2, IDUA, IFI16, IFNAR1, IFNGR1, IFNL3, IFNLR1, IGDCC4, IGF1R, IGF2R, IGFALS, IGFBP1, IGFBP2, IGFBP3, IGFBP6, IGFBP7, IGFBPL1, IGFLR1, IGLL1, IGLON5, IGSF3, IGSF8, IHH, IL10RB, IL11RA, IL12B, IL12RB1, IL12RB2, IL15RA, IL16, IL17B, IL17RA, IL17RD, IL18BP, IL18R1, IL18RAP, IL1R1, IL1R2, IL1RAP, IL1RN, IL20RA, IL22RA2, IL23R, IL27RA, IL2RA, IL2RB, IL33R, IL36R, IL5RA, IL6R, IL6ST, IL9, IMPA1, IMPDH1, INHBA, INHBB, INHBC, INPP5B, INSL4, INSL5, INSR, IRAG1, IRF2, IRF3, ISG15, ISLR2, ISOC1, ITGA2, ITGA5, ITIH1, ITIH2, ITIH3, ITIH4, ITIH5, ITLN1, ITPA, ITPKA, IVD, JAG1, JAM2, JAM3, JUND, KCNAB2, KDR, KIAA1549L, KIFBP, KIR2DL3, KIR2DL4, KIRREL2, KL, KLB, KLC1, KLK10, KLK11, KLK13, KLK14, KLK15, KLK3, KLK7, KLK8, KLKB1, KLRB1, KLRC4, KNG1, KPNA6, KREMEN1, KRT1, KRT5, KYAT3, KYNU, LAG3, LAMC2, LANCL1, LANCL2, LAP3, LAYN, LBP, LCN1, LCP1, LCT, LDHA, LDLRAP1, LEAP2, LECT2, LEFTY2, LEPR, LGALS2, LGALS3, LGALS3BP, LGALS4, LGALS7, LGALS9, LGALSL, LGMN, LGR4, LGR5, LHB, LIFR, LILRA2, LILRA4, LILRA5, LILRA6, LILRB1, LILRB2, LILRB3, LILRB5, LIN7B, LINGO1, LINGO3, LIPN, LMAN2, LMAN2L, LMNB1, LOXL2, LOXL3, LPO, LRIG1, LRIG3, LRP10, LRP11, LRP4, LRP8, LRPAP1, LRRC15, LRRC32, LRRC4C, LRRTM1, LRRTM2, LRTM1, LSAMP, LTA4H, LTBP4, LUM, LY75, LY86, LY9, LYN, LYPD3, LYPLAL1, LYVE1, MAN1A2, MAN1C1, MAN2B2, MANBA, MANEA, MANF, MANSC1, MANSC4, MAP1LC3A, MAP1LC3B, MAP2K1, MAPK12, MAPK13, MAPK14, MAPK3, MAPK9, MAPKAPK2, MAPRE1, MAPRE2, MASP1, MATN2, MATN3, MATN4, MAX, MBL2, MCEE, MCL1, MDGA1, MDGA2, MDH1, MDH2, MDK, MED1, MESD, MET, METAP1, METTL24, MFAP2, MFAP4, MFGE8, MGAT2, MGAT4B, MGAT4C, MGP, MIA, MICA, MICB, MIF, MLN, MMAB, MMP1, MMP10, MMP12, MMP13, MMP16, MMP19, MMP2, MMP7, MMP8, MMP9, MOB1B, MPG, MPO, MRC1, MRC2, MSMB, MSMP, MSR1, MST1, MTAP, MTHFD1, MTHFS, MTHFSD, MTIF3, MTRF1L, MUC16, MX1, MXRA7, MXRA8, MYBPC1, MYO6, MYOC, MYOM2, MYORG, NAAA, NADK, NAE1, NAGK, NAGLU, NAGPA, NANS, NAP1L4, NAPA, NAPG, NAXE, NBL1, NCAM1, NCAM2, NCAN, NCF1, NCK2, NCR1, NCR3, NDNF, NDST1, NECTIN2, NEGR1, NEK7, NELL1, NEO1, NETO1, NFASC, NFU1, NID1, NID2, NIT2, NLGN1, NLGN2, NMB, NME2, NME4, NMI, NMRAL1, NMT2, NNMT, NOG, NOTCH1, NOTCH3, NOTUM, NPDC1, NPL, NPNT, NPPB, NPTX1, NPTX2, NPTXR, NPW, NQO1, NQO2, NRCAM, NRG4, NRP1, NRP2, NSFL1C, NT5C, NT5C2, NT5C3A, NT5C3B, NT5E, NT5M, NTF3, NTF4, NTM, NTN1, NTN4, NTNG1, NTRK2, NTRK3, NUCB1, NUDCD3, NUDT1, NUDT12, NUDT2, NUDT5, NUDT9, OAF, OAS1, OBP2B, OGN, OLA1, OLFM1, OLFM2, OLFML3, OMD, OMG, OPRPN, OSMR, OVCA2, OXT, P4HB, PAFAH1B2, PAFAH1B3, PAK4, PAM, PAPPA, PARK7, PATE4, PCBD1, PCDH10, PCDH9, PCK1, PCNP, PCOLCE, PCOLCE2, PCSK1, PCSK2, PCSK7, PCSK9, PCYOX1, PDAP1, PDCD1LG2, PDCD5, PDCD6, PDCD6IP, PDE5A, PDGFA, PDGFD, PDGFRA, PDGFRB, PDGFRL, PDHX, PDIA3, PDIA5, PDLIM1, PDLIM4, PDXK, PEAR1, PEBP1, PENK, PEX14, PF4, PF4V1, PFDN2, PFKM, PGAM2, PGD, PGLS, PGLYRP1, PGLYRP2, PGLYRP3, PGM1, PGP, PHPT1, PI3, PIANP, PIGR, PILRA, PIN1, PIP, PIP4K2A, PKDCC, PKM, PKP2, PLA2G12B, PLA2G2A, PLA2G7, PLA2R1, PLAAT2, PLAT, PLAU, PLAUR, PLCG1, PLCG2, PLD3, PLEK, PLEKHA1, PLEKHA7, PLG, PLOD2, PLOD3, PLTP, PLXNA1, PLXNA4, PLXNB2, PLXNC1, PLXND1, PMEL, PMM2, PNKP, PNLIPRP1, PNLIPRP2, PNP, POFUT1, POFUT3, POGLUT1, POGLUT3, POMGNT2, POR, POSTN, PPA1, PPBP, PPCS, PPFIA1, PPIA, PPIC, PPID, PPIE, PPIF, PPIH, PPIL1, PPM1A, PPME1, PPP1R1A, PPP2R5A, PPT1, PRCP, PRDX1, PRDX3, PRDX6, PREP, PRG2, PRG3, PRKCA, PRKCB, PRKCSH, PROC, PROK2, PROS1, PRPSAP1, PRPSAP2, PRSS1, PRSS2, PRSS22, PRSS27, PRSS3, PRSS57, PRSS8, PRTN3, PRXL2A, PSAP, PSAPL1, PSAT1, PSG3, PSG4, PSG5, PSG7, PSG9, PSMB1, PSMB4, PSMD9, PSME1, PSME2, PSTPIP1, PTGDS, PTGFRN, PTGR1, PTGR3, PTK7, PTN, PTPN7, PTPRJ, PTPRS, PTPRU, PXDN, PYGL, PYY, QDPR, QPCT, QPCTL, QSOX2, RAB1A, RAB21, RAB3D, RAB5A, RAB6B, RAC1, RAD23B, RANBP1, RARRES1, RARRES2, RBM17, RBP1, RBP4, RBP5, RBP7, RCAN1, RDX, RECQL, REG1A, REG1B, REG3A, REG3G, REG4, RELT, REN, RET, RETN, REXO2, RFK, RGMA, RGMB, RGS10, RHOC, RIDA, RIGI, RIPK2, RMDN1, RNASE1, RNASE2, RNASE3, RNASE4, RNASE6, RNASET2, RND3, RNPEP, ROBO1, ROR1, ROR2, RPE, RPIA, RPN1, RRBP1, RRM1, RRM2B, RSPO1, RSPO2, RSPO3, RSPO4, RTN4IP1, RTN4R, RTP4, S100A12, S100A14, S100A16, S100A2, S100A4, S100A6, S100A7, S100A9, SAA1, SAA2, SAA4, SAR1A, SARS2, SAT2, SBDS, SCARA5, SCARF1, SCARF2, SCG3, SCGB3A1, SCIN, SCO2, SCT, SCUBE1, SCUBE3, SDSL, SECTM1, SELE, SELENOM, SELENOW, SELL, SELP, SELPLG, SEMA3C, SEMA3E, SEMA3G, SEMA4A, SEMA4D, SEMA4F, SEMA5A, SEMA6A, SEMA6B, SEMA7A, SEPHS1, SERPINA1, SERPINA10, SERPINA11, SERPINA12, SERPINA3, SERPINA4, SERPINA5, SERPINA9, SERPINB1, SERPINB13, SERPINB5, SERPINB8, SERPINC1, SERPIND1, SERPINE1, SERPINE2, SERPINF1, SERPINF2, SERPING1, SERPINH1, SEZ6L, SFRP1, SFRP4, SFTPB, SFTPD, SH3BGRL2, SH3BGRL3, SH3BP2, SH3GLB2, SHANK3, SHBG, SHC1, SHH, SHMT1, SHMT2, SIAE, SIGLEC12, SIGLEC14, SIGLEC15, SIGLEC5, SIGLEC6, SIGLEC7, SIGLEC9, SIRPA, SIRPB1, SIRPG, SLAMF1, SLAMF6, SLAMF7, SLIT2, SLITRK1, SLITRK3, SLITRK5, SLITRK6, SLPI, SMAD1, SMAD2, SMAP1, SMOC1, SMOC2, SMPD1, SMPDL3A, SMTN, SNCA, SNTB1, SNUPN, SNX1, SNX8, SOD3, SORCS1, SORD, SOSTDC1, SPARC, SPARCL1, SPATA20, SPHK1, SPINK1, SPINK2, SPINK4, SPINK5, SPINK6, SPINK7, SPINT1, SPINT2, SPINT3, SPOCK2, SPOCK3, SPON1, SPON2, SPP1, SRA1, SRC, SRGN, SRI, SRL, ST13, ST3GAL1, ST3GAL5, ST3GAL6, ST6GALNAC6, ST8SIA6, STAMBP, STARD5, STAT1, STAT3, STAT6, STC1, STIM1, STMN1, STX2, STX7, STX8, SUGT1, SULT1A3, SULT2A1, SUMO3, SVEP1, SWAP70, SYK, TAC1, TAFA5, TAGLN, TAGLN2, TALDO1, TAPBP, TAPBPL, TARS1, TAX1BP3, TBCB, TBCE, TBL2, TCEA1, TCEA2, TCL1A, TCN1, TCN2, TEC, TEK, TESC, TF, TFF1, TFF2, TFPI, TFPI2, TFRC, TGFB3, TGFBI, TGFBR3, TGM2, TGM4, THBS1, THBS2, THBS3, THBS4, THG1L, THSD1, TIE1, TIGIT, TIMD4, TIMP2, TIMP3, TIMP4, TINAGL1, TIRAP, TK1, TLL1, TLR1, TLR3, TMED2, TMEFF1, TMEM106B, TMEM132A, TMEM132B, TMEM132C, TMEM132D, TMEM190, TMPO, TNC, TNFAIP3, TNFAIP6, TNFAIP8, TNFRSF10D, TNFRSF11B, TNFRSF17, TNFRSF19, TNFRSF1A, TNFRSF1B, TNFRSF21, TNFRSF6B, TNFRSF8, TNFSF12, TNFSF13B, TNFSF14, TNFSF15, TNFSF8, TNR, TNXB, TOLLIP, TP53I3, TPI1, TPP1, TPSAB1, TPSB2, TPST1, TPST2, TPT1, TRABD2A, TREM1, TREM2, TREML1, TREML2, TRIL, TRIM3, TRIP10, TSG101, TSTD1, TUFT1, TWSG1, TXNDC12, TXNDC15, TXNDC5, TXNL4B, TXNRD1, TYMP, TYRO3, UBASH3B, UBE2F, UBE2I, UBE2K, UBE2N, UBLCP1, UCMA, UFC1, UGDH, UGT1A1, UGT1A6, ULBP3, UNC45A, UNC5B, UNC5C, UNC5D, UPP1, UROD, UROS, USP15, USP8, UST, UXS1, VASN, VAT1, VAV1, VEGFA, VEGFC, VIM, VIT, VNN2, VOPP1, VPS26A, VPS4A, VSIR, VTA1, VTI1B, VTN, VWA1, VWA2, VWC2, WARS1, WFDC1, WFDC2, WFDC5, WFIKKN1, WFIKKN2, WIF1, WWP1, XCL2, XPNPEP1, XRCC4, XXYLT1, YWHAB, YWHAE, YWHAZ, ZFAND1, ZYX

Column: 41598_2024_72970_MOESM5_ESM.xlsx-Sheet_1-Unnamed_11
Genes (1706): A1BG, A4GALT, AARS1, ABHD10, ABLIM3, ABO, ACAA1, ACADM, ACADVL, ACAN, ACAP2, ACAT1, ACAT2, ACBD6, ACE, ACOT13, ACP1, ACP3, ACP5, ACP6, ACTN1, ACVRL1, ACY1, ACYP2, ADA2, ADAM15, ADAM22, ADAM23, ADAMTS13, ADAMTS5, ADAMTSL1, ADAMTSL2, ADGRE2, ADGRF5, ADGRG1, ADH1A, ADH1B, ADH1C, ADH4, ADH5, ADH6, ADH7, ADIPOQ, ADK, ADM, ADPRS, ADSS1, AFM, AFP, AGER, AGFG1, AGRN, AGRP, AGT, AHCYL1, AHSG, AIDA, AIF1, AIF1L, AK1, AK2, AKR1A1, AKR1B1, AKR1C3, AKR1C4, AKR1D1, AKR7A2, AKR7A3, AKT1, ALAD, ALCAM, ALDH3A1, ALDH6A1, ALDOB, ALDOC, ALKBH3, ALPG, ALPP, AMBP, AMIGO2, AMPD2, AMY1A, AMY2A, AMY2B, ANG, ANGPT1, ANGPT2, ANGPT4, ANGPTL1, ANGPTL3, ANGPTL4, ANPEP, ANTXR1, ANTXR2, ANXA1, ANXA11, ANXA2, ANXA4, ANXA5, ANXA7, AOC1, AP1G2, APCDD1, APCS, APEX1, APLP1, APLP2, APMAP, APOA4, APOA5, APOB, APOBEC3G, APOC1, APOC3, APOF, APOH, APOL1, APOL3, APOM, APP, APRT, ARF4, ARFGAP2, ARFIP1, ARHGAP1, ARHGAP25, ARHGAP45, ARHGDIB, ARHGEF25, ARL3, ARRB1, ARSB, ARSK, ART3, ART4, AS3MT, ASAH2, ASF1A, ASGR1, ASIP, ASL, ASPH, ASPN, ASRGL1, ATF6B, ATOX1, ATP1B2, ATRN, ATXN3, AZGP1, B3GAT3, B3GLCT, B3GNT2, B3GNT8, B4GALT1, B4GALT2, B4GALT6, B4GALT7, BCAM, BCAN, BCAT2, BCHE, BDH2, BDNF, BIN1, BLVRA, BLVRB, BMP1, BMP10, BMP7, BMP8B, BMPER, BOC, BOLA1, BOLA3, BPGM, BPHL, BPI, BPIFA2, BPIFB1, BPNT1, BPNT2, BRD2, BRSK2, BST1, BTC, BTD, BTN3A1, BTN3A3, BTNL8, BTNL9, C11orf68, C1QC, C1QL1, C1QL4, C1QTNF3, C1QTNF5, C1QTNF9, C1R, C1RL, C1S, C2, C22orf15, C3, C4BPA, C5, C6, C7, C8G, C9, CA1, CA10, CA11, CA12, CA13, CA3, CA6, CAB39, CACNA2D3, CACYBP, CADM1, CADM2, CALB2, CALCB, CALCOCO2, CAMK2D, CAPG, CAPN2, CAPN3, CAPZA1, CARS1, CASP3, CAT, CBL, CBLN1, CBLN4, CBR1, CBR3, CCDC126, CCDC134, CCDC50, CCDC80, CCL11, CCL14, CCL15, CCL16, CCL17, CCL18, CCL19, CCL21, CCL22, CCL23, CCL25, CCL28, CCL3, CCL3L1, CCL5, CCL7, CCL8, CCM2, CCN4, CCN5, CCNH, CCT5, CD109, CD14, CD177, CD200, CD200R1, CD209, CD244, CD248, CD274, CD300A, CD300C, CD33, CD36, CD4, CD46, CD48, CD55, CD58, CD59, CD5L, CD68, CD72, CD8A, CD93, CDCP1, CDH17, CDH2, CDH5, CDHR5, CDNF, CDON, CEACAM8, CEL, CELA2A, CEMIP2, CERT1, CES1, CETN3, CFB, CFD, CFH, CFHR1, CFHR2, CFHR4, CFHR5, CFI, CHAD, CHGA, CHGB, CHI3L1, CHI3L2, CHIT1, CHKB, CHL1, CHMP2A, CHMP2B, CHRDL2, CHST1, CHST11, CHST12, CHST15, CHST4, CHST9, CILP2, CKMT1A, CLEC11A, CLEC12A, CLEC1B, CLEC3B, CLEC4G, CLIC1, CLIC4, CLIC5, CLINT1, CLMP, CLN5, CLPS, CLSTN1, CLSTN2, CMBL, CMPK1, CNDP1, CNN1, CNP, CNPY3, CNRIP1, CNTFR, CNTN1, CNTN2, CNTN4, CNTN5, CNTNAP2, COCH, COL10A1, COL11A2, COL15A1, COL18A1, COL28A1, COL2A1, COL3A1, COL6A1, COL6A2, COL6A3, COL9A1, COLEC10, COLEC11, COLEC12, COLGALT1, COMP, CP, CPA4, CPB1, CPB2, CPLX1, CPLX2, CPM, CPN2, CPNE1, CPOX, CPQ, CPXM1, CPZ, CR1, CR2, CRABP2, CRADD, CRAT, CREB3L4, CREG1, CRELD1, CRHBP, CRIM1, CRIPTO, CRISP2, CRISPLD2, CRK, CRKL, CROT, CRP, CRTAC1, CRTAM, CRYBB1, CRYZ, CSF1R, CSF2RB, CSF3, CSK, CSRP1, CST1, CST2, CST3, CST4, CST5, CST6, CST7, CTRB1, CTRB2, CTSA, CTSB, CTSC, CTSF, CTSH, CTSO, CTSS, CTSV, CTSZ, CX3CL1, CXCL1, CXCL10, CXCL11, CXCL12, CXCL16, CXCL6, CXCL9, CYB5A, CYB5D2, CYB5R2, CYRIB, DAPK2, DAPP1, DARS1, DARS2, DBI, DCLK1, DCN, DCXR, DDAH1, DDC, DDOST, DDT, DDX19A, DDX19B, DDX6, DECR1, DECR2, DEF6, DEFB1, DKK1, DKK2, DKK3, DKKL1, DLD, DLK1, DLK2, DLL1, DLL4, DMKN, DNAJA4, DNAJB1, DNAJB11, DNAJB12, DNAJB4, DNAJB9, DNAJC10, DNAJC17, DNAJC30, DNER, DNPH1, DOK2, DPEP1, DPEP2, DPP4, DPP7, DPT, DPY30, DSC2, DSC3, DSCAM, DSCAML1, DSG2, DTD1, DTD2, DTYMK, DUSP16, DUSP28, DUT, DVL2, DYNLL2, EBI3, ECH1, ECHS1, ECI1, ECI2, ECM1, EDAR, EDDM3A, EDIL3, EFEMP1, EFHD1, EFNA3, EFNA4, EFNA5, EFNB2, EGF, EGFLAM, EGFR, EIF1AD, EIF2B1, EIF4A2, EIF4G2, EIF5A, ELANE, EMILIN3, ENDOU, ENG, ENGASE, ENO1, ENO2, ENO3, ENPEP, ENPP2, ENPP5, ENPP7, ENTPD1, ENTPD5, ENTPD6, EPB41, EPHA1, EPHA10, EPHA2, EPHA4, EPHA5, EPHB1, EPHB2, EPHB4, EPHB6, EPO, EQTN, ERAP1, ERAP2, ERBB3, ERLEC1, ERN1, ERO1A, ERO1B, ESAM, ESD, ESM1, EVL, F10, F11, F13B, F2, F5, F7, FABP1, FABP2, FABP4, FABP9, FAH, FAHD1, FAIM, FAM107A, FAM151A, FAM171B, FAM177A1, FAM20A, FAM20B, FAM234B, FAM3B, FAM3D, FAP, FAS, FASN, FBLN1, FBLN5, FBP1, FCER2, FCGR2A, FCGR2B, FCGR3A, FCGR3B, FCMR, FCN1, FCN2, FCN3, FCRL1, FCRL3, FCRL4, FCRL6, FCRLB, FER, FERMT3, FETUB, FGF2, FGF23, FGF6, FGF7, FGFBP1, FGFBP3, FGFR1, FGFR3, FGG, FGL1, FGL2, FH, FHIT, FIS1, FJX1, FKBP14, FKBP1B, FKBP2, FKBP4, FKBP7, FLII, FLRT2, FLRT3, FLT4, FMOD, FN1, FOLH1, FOLR2, FOLR3, FREM2, FRZB, FSTL1, FSTL3, FSTL4, FUT3, FUT5, FUT8, FYN, G3BP1, G3BP2, GAA, GABARAPL2, GAL3ST1, GALK1, GALNT13, GALNT16, GALNT3, GALP, GAS1, GAS6, GBP1, GBP2, GC, GCA, GCDH, GCKR, GCLM, GDF15, GDF7, GDI2, GFRA1, GFRA2, GFRAL, GGA1, GGA3, GGH, GHR, GKN2, GLCE, GLIPR1, GLIPR2, GLO1, GLRX, GLRX2, GLRX3, GLTPD2, GLUL, GM2A, GMDS, GMFG, GMPR, GMPR2, GMPS, GNGT2, GNLY, GNMT, GNPNAT1, GNPTG, GNRH2, GNS, GOLM1, GP1BA, GP5, GP6, GPC1, GPC5, GPC6, GPD1, GPNMB, GPT, GPX1, GPX7, GRAMD1C, GRB2, GREM1, GREM2, GRHPR, GRN, GSN, GSR, GSS, GSTA1, GSTM1, GSTM3, GSTM4, GSTO1, GSTP1, GSTT2B, GSTZ1, GUCA2B, GUK1, GUSB, GXYLT1, GZMA, GZMB, GZMK, GZMM, H6PD, HADH, HAGH, HAPLN1, HAPLN4, HARS1, HAVCR1, HAVCR2, HBEGF, HBZ, HDAC2, HDGF, HDGFL3, HDHD2, HEBP1, HEXB, HEXIM1, HEXIM2, HGD, HGF, HGFAC, HHIP, HIBCH, HINT1, HK2, HK3, HLA-DQA2, HMBS, HNRNPAB, HOMER2, HP, HPCAL1, HPGDS, HRG, HS3ST3A1, HS3ST3B1, HS6ST1, HS6ST3, HSD17B14, HSP90B1, HSPA13, HSPA1A, HSPB1, HSPB6, HSPG2, HSPH1, HTATIP2, HTN3, HTRA1, HYAL1, IBSP, ICAM1, ICAM4, ICAM5, ICOSLG, IDH1, IDI1, IDI2, IDUA, IFI16, IFNAR1, IFNGR1, IFNL3, IFNLR1, IGDCC4, IGF1R, IGF2R, IGFALS, IGFBP1, IGFBP2, IGFBP3, IGFBP6, IGFBP7, IGFBPL1, IGFLR1, IGLL1, IGLON5, IGSF3, IGSF8, IHH, IL10RB, IL11RA, IL12B, IL12RB1, IL12RB2, IL15RA, IL16, IL17B, IL17RA, IL17RD, IL18BP, IL18R1, IL18RAP, IL1R1, IL1R2, IL1RAP, IL1RN, IL20RA, IL22RA2, IL23R, IL27RA, IL2RA, IL2RB, IL33R, IL36R, IL5RA, IL6R, IL6ST, IL9, IMPA1, IMPDH1, INHBA, INHBB, INHBC, INPP5B, INSL4, INSL5, INSR, IRAG1, IRF2, IRF3, ISG15, ISLR2, ISOC1, ITGA2, ITGA5, ITIH1, ITIH2, ITIH3, ITIH4, ITIH5, ITLN1, ITPA, ITPKA, IVD, JAG1, JAM2, JAM3, JUND, KCNAB2, KDR, KIAA1549L, KIFBP, KIR2DL3, KIR2DL4, KIRREL2, KL, KLB, KLC1, KLK10, KLK11, KLK13, KLK14, KLK15, KLK3, KLK7, KLK8, KLKB1, KLRB1, KLRC4, KNG1, KPNA6, KREMEN1, KRT1, KRT5, KYAT3, KYNU, LAG3, LAMC2, LANCL1, LANCL2, LAP3, LAYN, LBP, LCN1, LCP1, LCT, LDHA, LDLRAP1, LEAP2, LECT2, LEFTY2, LEPR, LGALS2, LGALS3, LGALS3BP, LGALS4, LGALS7, LGALS9, LGALSL, LGMN, LGR4, LGR5, LIFR, LILRA2, LILRA4, LILRA5, LILRA6, LILRB1, LILRB2, LILRB3, LILRB5, LIN7B, LINGO1, LINGO3, LIPN, LMAN2, LMAN2L, LMNB1, LOXL2, LOXL3, LPO, LRIG1, LRIG3, LRP10, LRP11, LRP4, LRP8, LRPAP1, LRRC15, LRRC32, LRRC4C, LRRTM1, LRRTM2, LRTM1, LSAMP, LTA4H, LTBP4, LUM, LY75, LY86, LY9, LYN, LYPD3, LYPLAL1, LYVE1, MAN1A2, MAN1C1, MAN2B2, MANBA, MANEA, MANF, MANSC1, MANSC4, MAP1LC3A, MAP1LC3B, MAP2K1, MAPK12, MAPK13, MAPK14, MAPK3, MAPK9, MAPKAPK2, MAPRE1, MAPRE2, MASP1, MATN2, MATN3, MATN4, MAX, MBL2, MCEE, MCL1, MDGA1, MDGA2, MDH1, MDH2, MDK, MED1, MESD, MET, METAP1, METTL24, MFAP2, MFAP4, MFGE8, MGAT2, MGAT4B, MGAT4C, MGP, MIA, MICA, MICB, MIF, MLN, MMAB, MMP1, MMP10, MMP12, MMP13, MMP16, MMP19, MMP2, MMP7, MMP8, MMP9, MOB1B, MPO, MRC1, MRC2, MSMB, MSMP, MSR1, MST1, MTAP, MTHFD1, MTHFS, MTHFSD, MTIF3, MTRF1L, MUC16, MX1, MXRA7, MXRA8, MYBPC1, MYO6, MYOC, MYOM2, MYORG, NAAA, NADK, NAE1, NAGK, NAGLU, NAGPA, NANS, NAP1L4, NAPA, NAPG, NAXE, NBL1, NCAM1, NCAM2, NCAN, NCF1, NCK2, NCR1, NCR3, NDNF, NDST1, NECTIN2, NEGR1, NEK7, NELL1, NEO1, NETO1, NFASC, NFU1, NID1, NID2, NIT2, NLGN1, NLGN2, NMB, NME2, NME4, NMI, NMRAL1, NMT2, NNMT, NOG, NOTCH1, NOTCH3, NOTUM, NPDC1, NPL, NPNT, NPPB, NPTX1, NPTX2, NPTXR, NPW, NQO1, NQO2, NRCAM, NRG4, NRP1, NRP2, NSFL1C, NT5C, NT5C2, NT5C3A, NT5C3B, NT5E, NT5M, NTF3, NTF4, NTM, NTN1, NTN4, NTNG1, NTRK2, NTRK3, NUCB1, NUDCD3, NUDT1, NUDT12, NUDT2, NUDT5, NUDT9, OAF, OAS1, OBP2B, OGN, OLA1, OLFM1, OLFM2, OLFML3, OMD, OMG, OPRPN, OSMR, OVCA2, OXT, P4HB, PAFAH1B2, PAFAH1B3, PAK4, PAM, PAPPA, PARK7, PATE4, PCBD1, PCDH10, PCDH9, PCK1, PCNP, PCOLCE, PCOLCE2, PCSK1, PCSK2, PCSK7, PCSK9, PCYOX1, PDAP1, PDCD1LG2, PDCD5, PDCD6, PDCD6IP, PDE5A, PDGFA, PDGFD, PDGFRA, PDGFRB, PDGFRL, PDHX, PDIA3, PDIA5, PDLIM1, PDLIM4, PDXK, PEAR1, PEBP1, PENK, PEX14, PF4, PF4V1, PFDN2, PFKM, PGAM2, PGD, PGLS, PGLYRP1, PGLYRP2, PGLYRP3, PGM1, PGP, PHPT1, PI3, PIANP, PIGR, PILRA, PIN1, PIP, PIP4K2A, PKDCC, PKM, PKP2, PLA2G12B, PLA2G2A, PLA2G7, PLA2R1, PLAAT2, PLAT, PLAU, PLAUR, PLCG1, PLCG2, PLD3, PLEK, PLEKHA1, PLEKHA7, PLG, PLOD2, PLOD3, PLTP, PLXNA1, PLXNA4, PLXNB2, PLXNC1, PLXND1, PMEL, PMM2, PNKP, PNLIPRP1, PNLIPRP2, PNP, POFUT1, POFUT3, POGLUT1, POGLUT3, POMGNT2, POR, POSTN, PPA1, PPBP, PPCS, PPFIA1, PPIA, PPIC, PPID, PPIE, PPIF, PPIH, PPIL1, PPM1A, PPME1, PPP1R1A, PPP2R5A, PPT1, PRCP, PRDX1, PRDX3, PRDX6, PREP, PRG2, PRG3, PRKCA, PRKCB, PRKCSH, PROC, PROK2, PROS1, PRPSAP1, PRPSAP2, PRSS1, PRSS2, PRSS22, PRSS27, PRSS3, PRSS57, PRSS8, PRTN3, PRXL2A, PSAP, PSAPL1, PSAT1, PSG3, PSG4, PSG5, PSG7, PSG9, PSMB1, PSMB4, PSMD9, PSME1, PSME2, PSTPIP1, PTGDS, PTGFRN, PTGR1, PTGR3, PTK7, PTN, PTPN7, PTPRJ, PTPRS, PTPRU, PXDN, PYGL, PYY, QDPR, QPCT, QPCTL, QSOX2, RAB1A, RAB21, RAB3D, RAB5A, RAB6B, RAC1, RAD23B, RANBP1, RARRES1, RARRES2, RBM17, RBP1, RBP4, RBP5, RBP7, RCAN1, RDX, RECQL, REG1A, REG1B, REG3A, REG3G, REG4, RELT, REN, RET, RETN, REXO2, RFK, RGMA, RGMB, RGS10, RHOC, RIDA, RIGI, RIPK2, RMDN1, RNASE1, RNASE2, RNASE3, RNASE4, RNASE6, RNASET2, RND3, RNPEP, ROBO1, ROR1, ROR2, RPE, RPIA, RPN1, RRBP1, RRM1, RRM2B, RSPO1, RSPO2, RSPO3, RSPO4, RTN4IP1, RTN4R, RTP4, S100A12, S100A14, S100A16, S100A2, S100A4, S100A6, S100A7, S100A9, SAA1, SAA2, SAA4, SAR1A, SARS2, SAT2, SBDS, SCARA5, SCARF1, SCARF2, SCG3, SCGB3A1, SCIN, SCO2, SCT, SCUBE1, SCUBE3, SDSL, SECTM1, SELE, SELENOM, SELENOW, SELL, SELP, SELPLG, SEMA3C, SEMA3E, SEMA3G, SEMA4A, SEMA4D, SEMA4F, SEMA5A, SEMA6A, SEMA6B, SEMA7A, SEPHS1, SERPINA1, SERPINA10, SERPINA11, SERPINA12, SERPINA3, SERPINA4, SERPINA5, SERPINA9, SERPINB1, SERPINB13, SERPINB5, SERPINB8, SERPINC1, SERPIND1, SERPINE1, SERPINE2, SERPINF1, SERPINF2, SERPING1, SERPINH1, SEZ6L, SFRP1, SFRP4, SFTPB, SFTPD, SH3BGRL2, SH3BGRL3, SH3BP2, SH3GLB2, SHANK3, SHBG, SHC1, SHH, SHMT1, SHMT2, SIAE, SIGLEC12, SIGLEC14, SIGLEC15, SIGLEC5, SIGLEC6, SIGLEC7, SIGLEC9, SIRPA, SIRPB1, SIRPG, SLAMF1, SLAMF6, SLAMF7, SLIT2, SLITRK1, SLITRK3, SLITRK5, SLITRK6, SLPI, SMAD1, SMAD2, SMAP1, SMOC1, SMOC2, SMPD1, SMPDL3A, SMTN, SNCA, SNTB1, SNUPN, SNX1, SNX8, SOD3, SORCS1, SORD, SOSTDC1, SPARC, SPARCL1, SPATA20, SPHK1, SPINK1, SPINK2, SPINK4, SPINK5, SPINK6, SPINK7, SPINT1, SPINT2, SPINT3, SPOCK2, SPOCK3, SPON1, SPON2, SPP1, SRA1, SRC, SRGN, SRI, SRL, ST13, ST3GAL1, ST3GAL5, ST3GAL6, ST6GALNAC6, ST8SIA6, STAMBP, STARD5, STAT1, STAT3, STAT6, STC1, STIM1, STMN1, STX2, STX7, STX8, SUGT1, SULT1A3, SULT2A1, SUMO3, SVEP1, SWAP70, SYK, TAC1, TAFA5, TAGLN2, TALDO1, TAPBP, TAPBPL, TARS1, TAX1BP3, TBCB, TBCE, TBL2, TCEA1, TCEA2, TCL1A, TCN1, TCN2, TEC, TEK, TESC, TF, TFF1, TFF2, TFPI, TFPI2, TGFB3, TGFBI, TGFBR3, TGM2, TGM4, THBS1, THBS2, THBS3, THBS4, THG1L, THSD1, TIE1, TIGIT, TIMD4, TIMP2, TIMP3, TIMP4, TINAGL1, TIRAP, TK1, TLL1, TLR1, TLR3, TMED2, TMEFF1, TMEM106B, TMEM132A, TMEM132B, TMEM132C, TMEM132D, TMEM190, TMPO, TNC, TNFAIP3, TNFAIP6, TNFAIP8, TNFRSF10D, TNFRSF11B, TNFRSF17, TNFRSF19, TNFRSF1A, TNFRSF1B, TNFRSF21, TNFRSF6B, TNFRSF8, TNFSF12, TNFSF13B, TNFSF14, TNFSF15, TNFSF8, TNR, TNXB, TOLLIP, TP53I3, TPI1, TPP1, TPSAB1, TPSB2, TPST1, TPST2, TPT1, TRABD2A, TREM1, TREM2, TREML1, TREML2, TRIL, TRIM3, TRIP10, TSG101, TSTD1, TUFT1, TWSG1, TXNDC12, TXNDC15, TXNDC5, TXNL4B, TXNRD1, TYMP, TYRO3, UBASH3B, UBE2F, UBE2I, UBE2K, UBE2N, UBLCP1, UCMA, UFC1, UGDH, UGT1A1, UGT1A6, ULBP3, UNC45A, UNC5B, UNC5C, UNC5D, UPP1, UROD, UROS, USP15, USP8, UST, UXS1, VASN, VAT1, VAV1, VEGFA, VEGFC, VIM, VIT, VNN2, VOPP1, VPS26A, VPS4A, VSIR, VTA1, VTI1B, VTN, VWA1, VWA2, VWC2, WARS1, WFDC1, WFDC2, WFDC5, WFIKKN1, WFIKKN2, WIF1, WWP1, XCL2, XPNPEP1, XRCC4, XXYLT1, YWHAB, YWHAE, YWHAZ, ZFAND1, ZYX
